Paper: PMC5177886
Gene lists read by software from the paper's tables and supplementary files (Rummagene). Names were converted to human gene symbols, whatever the organism studied; row order is not kept.

Column: srep39223-s2.xls-13_Regulators_and_SM-Unnamed_4
Caption: Supplementary Dataset 1
Genes (389): HCFC1, CAND2, PFKL, PGK1, GTF2I, PTK7, SMAD2, PIP4K2C, ICAM1, YBX1, CDKN2C, NDRG1, ATF7, CBFB, PBK, PHPT1, COPS5, PTPN18, NCK2, THBD, CLUH, CCT2, AGT, SEPTIN10, PPP1R14A, ACTN2, PEX5, EIF4H, TAX1BP3, PFDN5, PML, PRKCD, LIMD1, EHMT1, BASP1, EIF4G2, ADPGK, EIF2S3, LTBP4, BTF3, NCK1, HDAC6, NPM1, PPP1R2, SFR1, TRIM16, PRP4K, SMARCA5, EIF5B, NT5C, CSN2, ADGRE5, NRP1, TRIP13, MYLK, AK3, HMG20A, GPC1, MRC2, EIF4B, ETF1, PPP2R2A, IRF3, EEF2K, HK1, ZEB2, ANKFY1, CBX5, VRK1, NMI, TARDBP, FGF1, CASK, FHL2, KHDRBS1, CAVIN1, RBFOX2, CMPK1, AAK1, IGF2BP3, PTPN11, IGBP1, DDX20, PRKAR2B, SQSTM1, ENY2, GALK1, THOC1, YLPM1, CBX3, PTK2, NAA15, RNF2, SNW1, LGALS3BP, TCEA1, MAPK3, GFM1, TSC22D1, LYVE1, PA2G4, MYLK3, CARM1, GPC6, HDAC3, EEF1G, EIF2S2, HDAC2, PALS1, TSFM, POLR2I, NFYA, TIMM50, BCLAF1, PFKP, CD36, PURA, HOPX, IGF2R, STK4, CALCOCO1, NT5C3A, SRA1, EIF3J, ATRX, STRN3, CAND1, RUVBL1, YAP1, GIT1, CIRBP, TIAL1, DR1, BRD7, HLA-DQA1, HTATSF1, SRPK1, PPP4R1, CDK11A, HNRNPK, MAP2K1, NFKBIA, SUPT6H, PPP2R1B, ILF3, PON1, GSPT1, STK26, ILKAP, TWF1, PRKAR1A, UBLCP1, TUFM, CAV1, TRIM33, RPS14, MYCBP, NFYB, PAWR, EEF2, HOXA5, CNOT8, TRIM28, NACA, SMARCC2, NT5C3B, PRKAG1, HSPB8, NRBP1, PRPS2, AK1, KANK2, RCOR1, CAMK2G, LYN, LMCD1, CDK4, GTF3C4, EEF1A1, ROCK2, IRF2BP1, ACTN1, PCK2, NME1, DLG1, TBL1X, LRPAP1, EIF1AY, HEXIM1, MTA2, SMARCA4, PRKG1, NADK2, MTDH, CSK, PPP2R1A, RBPMS, THRAP3, NUDT5, RAD21, SUPT5H, RBM14, ACP6, TBL1XR1, SLK, EIF2S1, ITGA5, SMARCE1, SAP30BP, PTPA, HK2, USF2, EIF2B2, PRKCI, PLXNB2, CSNK2B, IGF2BP1, PABPC4, HMGA1, AKT1, PBX1, TWF2, ACTN4, PAIP1, EIF3K, RPL7, BZW2, CDKN1B, HUWE1, STK38, PPP4C, EIF3C, STAT1, SMARCC1, CCAR1, NRF1, TNS3, GUK1, PTPN12, OBSCN, TSG101, PTPN6, HMGN1, VCAM1, PCBP1, CDK6, APOBR, SMARCB1, EIF3F, PFDN1, ITGA6, NKX2-1, FUBP1, EIF3B, GTF2E1, SUPT16H, PSMC5, ROCK1, DEK, IKBKG, TTN, NEK9, PABPC1, NUDT14, ADGRG6, YBX3, PFKM, PRKAR2A, CEP43, PTGES2, GTF2B, CHCHD3, MPP1, UBP1, FOXJ3, PKM, RBM39, CSNK2A1, PYCARD, PPP1R7, STAT5B, NFIB, OGN, RSF1, ITGB1, PAIP2, UBE2V1, ADNP, HMGB2, BCAM, OSTF1, EIF4E, FOXK1, CKM, EIF2B5, TRIP11, IGF2BP2, NT5C2, CKB, NUCKS1, MYBBP1A, HNRNPD, SAP18, CTNNB1, ILF2, RPS23, OXSR1, B2M, GMFG, TCERG1, MAP2K2, PPP1R14B, MYEF2, MAPK1, SHC1, ADGRF5, UBTF, TGFB1I1, NENF, ALDH18A1, SMYD1, TP53BP1, RIPK1, AGER, STK3, ZNF326, AIP, WBP11, CBL, ITGB2, NUDT2, DRAP1, EIF4A2, MAPK14, PPM1F, BZW1, MTA1, AK2, PURB, MPP2, GABPB2, IRF2BP2, EIF2A, EIF3I, CCN2, LARP1, RUVBL2, RPSA, PHB1, SRP72, PSMC3, NAGK, ILK, CNOT2, GALK2, DUSP3, RBBP7, PRKAB1, AATF, PRKACB, PPP1R8, YY1, MTPN, DAG1, RELA, RPS9, CRKL, SARNP, PKLR, EIF4A1, ARID1A, PHB2, LRP1, TSC22D3, WNK1, NFKB2, PTPRM, PEX14, STAT3, RBPJ, HDAC1, EIF4G1, PSMD9, FUBP3, CDK1, CNOT7, EEF1B2, SEC16A, MAP3K20
